Paper: PMC3599769
Gene lists read by software from the paper's tables and supplementary files (Rummagene). Names were converted to human gene symbols, whatever the organism studied; row order is not kept.

Column: 1479-5876-11-57-S7.xlsx-Sheet1-Supplementary_Table_6_List_of_genes_down-regulated_in_miR-200c_mimic_transduced_MDA-MB-231_cells
Caption: In order to identify the potential direct targets of miR-200c, miR-205, and miR-3**7**  Additional file 7: Table S6List of genes down-regulated in miR-200c mimic transduced MDA-MB-231 cells  Click here for file
Genes (457): TBKBP1 FPR2 LYSMD1 FRG2C LY96 CCR9 RNF146 PDE3B GLCCI1 AP1S2 RCN1 LRIG1 C1orf21 PCDHB11 CA12 THEMIS2 SPRED1 GSG1 ANKH ANGPTL2 FSIP2 CD302 PCDHB9 L3HYPDH C21orf58 RAB43 FN1 PXYLP1 HMGN2 PDK2 CTSB DDR2 RBM48 LRRC47 CD22 CLIC6 NRG1 FADS1 SH3PXD2A FGD1 FAM131C DOCK10 PTGS2 SESN3 NOL4 FZD1 ZRSR2 PLXDC2 BCL3 KDELR3 SLC2A3 PRLR ZEB2 RPL9 CORO2B DENND5B TUBB2A TFPI CD58 PTGER2 TXNIP SERPIND1 LRP5 TFAP2A ZSWIM4 NRP1 GPC6 CREB3L1 PCDHB13 PLAC9 VLDLR RASD1 LRP4 HIPK3 AUH CFH CCDC69 HLA-DPA1 GGTLC2 CYBRD1 SCG5 PLPP3 MUC15 DPY19L1 GBGT1 ARSL SCN5A SNED1 ADGRA3 COLGALT2 MTSS1 LAMC1 PCDH9 NDNF AFAP1L2 LOX VTI1B RASSF4 SPHK1 OAS2 PHF13 NUDT4 SPAG4 C3AR1 ST6GALNAC2 EPDR1 PRAMEF22 PPP1R18 MAP3K5 S100A4 AOC3 HAS2 PTPN22 PCDHB10 TMEM17 BCL11A ITGA5 VTCN1 POGLUT1 CRISPLD2 YPEL3 CYP27A1 VEGFA PDE7B RPS6KB1 RALGDS FSCN1 CASP1 ZNF724 APIP CDH11 CAPN5 CPOX MCRIP1 CARD6 MBD5 FXYD4 OR5A1 P4HA1 CCDC80 ANGPTL4 GFPT2 FMNL3 MAGED4 XCL1 TSC22D1 ETV1 NPAS2 OR10G2 EBF4 GRIN3A MPP4 P3H1 C8G IL7 HLA-DPB1 SPRED3 FZD8 RIN1 APOL3 C1QTNF5 IRF2BPL SEPTIN6 CPXCR1 OLFML2A WLS CTSK SORCS2 DNAJB4 CASTOR1 SLC20A1 FAM162A OPN3 PAG1 PRKACB ATRX ABCC3 PPP2R2C ZSCAN16 ABHD4 MEPE SEMA6B EMP1 RGL1 PCDHB5 CSF1 NNMT TNFSF10 RSRP1 NDRG1 KIF13A GSTA4 FJX1 TGIF2LY RPRM MMP14 DNAH1 STK17A ITGB8 VN1R1 PRKCA CNTNAP3 PECAM1 DNAH11 PARP9 KCNJ3 IKZF2 ADAM19 ADAM8 PELO GRIK4 KLHDC8B SLIT2 TIE1 TCAF1 SH3PXD2B MDGA1 FOXF2 MRC2 TTLL7 SLC37A2 DRC9 GADL1 SVIL TIMP2 PRR4 POGLUT2 PLXNB3 RBP3 CPNE2 PLOD2 PCDHB4 FN3KRP MINDY2 H6PD MYL12A SHISA2 ATP8A1 GABRE NCKAP5L PLOD1 CRTAP VIPR1 CHN2 LHFPL6 STRADB CNTNAP1 DYRK3 SUSD5 IGFBP4 TRIB2 SLC2A14 FBN1 PNPLA3 LPAR4 TLR7 FIGNL2 IGSF5 RFX3 SSPN TNS2 WNT2B ITGA10 KLRC4 PHF21A TMEM163 GPAM CASTOR2 HYCC1 SAMD9L OR5P2 ST8SIA4 ST3GAL5 FAM20C FKBP14 PIEZO2 PGGHG BACE1 ZBTB20 LGR5 CT45A1 TBXAS1 ZFPM2 SEMA3C PNRC1 LPXN HOXD10 CD82 BDNF BHLHE41 PNLIPRP2 MYRF PCDHB16 SELENBP1 DNASE1L3 CMTM3 ARPC1A ZNF32 PIGZ NQO1 KCNN4 ADGRF5 SLC4A4 LRP1 SLC16A9 NT5E LINGO4 ZEB1 PLXND1 KAZN HIPK2 MCFD2 ANKRD29 IRAK3 MAGED1 ZNF502 CAPZA3 FBXW7 PRKG1 FARP1 SLCO4A1 ADH1B TMEM45A TNIK PYCARD CD99 SERTAD3 TIGD3 TMSB15B APCDD1L ZMIZ1 MAFG ENPP1 LMX1B PRR32 SPTLC3 ANXA10 HSD3B1 DNAAF11 OR2T1 ITGB3 PANX1 PAGE2B ZNF292 ADGRG1 PLCG1 EGLN3 PHF10 SHISA4 DNASE1L2 PAPPA MPEG1 ADIRF LOXL4 F2RL2 G6PC2 TMEM31 TPSG1 SERINC1 CEBPD CDCA4 CHRDL1 SLC9A9 EFNB2 RHOJ STC1 TTLL2 PRDM6 TNC KANK2 ISM1 FBXW10B ADAMTS15 CFL2 PCDHB14 HGD SETBP1 CMKLR1 KLRK1 NAV1 CNIH4 RDX CYP4Z1 L1CAM KRT80 PRICKLE2 HTRA1 GPC2 SULT1A2 RHBDL1 RBM8A OCA2 PRRT2 PROS1 CATSPERT TGIF2LX NR4A2 LAPTM5 SSBP2 ALDOC CT45A5 FKBP6 CNIH3 GNG2 CPE MXRA7 CYP1B1 SLC14A1 GCKR FRG1 ENDOD1 CCDC127 EDNRA PCSK5 SEC31B SEC14L2 LCN1 EDNRB PPP4R4 MSANTD2 ICAM3 CXCR5 SOX1 PER1 SOX4 LTBP1 NFE2L3 TENT5C HMGA2 ZNF503 TSPAN16 GP1BA KLRC2 GLI3 SLC30A3 EHD1 UPRT GBP2 BNIP3 PTPRS SATB1 TFAP2C PYROXD2 SHC3 RHBDF1 IGLON5 BMF MEX3D FERMT2 CTSO CA9 MORC4 SEC23A HMGB3 P2RY6 MFAP2 IFT172

Column: 1479-5876-11-57-S8.xlsx-Sheet1-Supplementary_Table_7_List_of_genes_down-regulated_in_miR-205_mimic_transduced_MDA-MB-231_cells
Caption: genes that play important roles in cell migration and invasion. Overall, we identified 512, 2**8**  Additional file 8: Table S7List of genes down-regulated in miR-205 mimic transduced MDA-MB-231 cells  Click here for file
Genes (243): TDO2 H1-7 CTSB ZNF479 GLCCI1 CCDC88C INSIG1 ANGPTL5 NYAP1 PTPRJ MRGPRD RASD1 SRD5A1 PIP5K1A JPH4 KAT2B FKBP6 ADRA2A CD302 MAGED1 IDH2 ITGB8 BCL11A ANKRD53 RPSA2 ZNF287 HABP4 WT1 SERPINA10 LEF1 PRR32 ANKRD52 EPPIN GPD2 DHRS12 KDM4D PSTPIP2 GABRA2 HOXD10 CHCHD3 CHST9 GAGE12J FERMT2 PSPH HOXC8 CALU CCNA1 HTR1E ATRX HBEGF IL6 YPEL1 STMN4 POMC ESM1 CD180 XPC DRGX C4orf36 SERPINE2 SERINC2 PHF10 DESI1 MSANTD2 ME1 CCDC39 TRAK2 KCNT2 SCN5A DCLK2 TMEM120B RAB9B CYP2D6 LRRC8D ZNF17 RPL10A GXYLT1 NR4A2 RPRM SLC7A14 ELAVL4 LOX RGS20 SLC25A15 ZNF14 KDELR3 TIMM13 OLIG2 IRGC SOX1 BICC1 LIPH SELENBP1 CYP24A1 KLRK1 SP140L SLC16A14 ATP6V0E2 GCNT4 LSM1 ADAMTS1 EIF4B GAGE12C ZFP14 HCAR2 COBLL1 ZNF682 SKAP2 BANF1 RIMOC1 TYMS KLRC4 CSF2 SLC14A1 ARHGDIG CCDC172 CMKLR1 PCDHB11 RABEP1 CRY1 PGBD1 NNMT GNRH1 KAZN FAM114A1 FGF4 WNT3 E2F1 DOK6 THBS1 CCR9 AICDA TIMCC PLBD1 CFH EPHB2 AK5 TFAP2C PDE1C ACSL1 CTSO GJC1 LRIG1 HTRA1 PCDHB14 SLC46A3 ZNF704 NXNL2 CHSY3 TMEM31 BDNF IGLON5 CHN1 LGR5 C18orf54 EFNB2 SLITRK5 SSR2 DNAJC17 TRNAU1AP LONRF1 RNF182 SALL2 MAP7D2 SEMA7A H1-6 LYN CD7 NFE2L3 NUPR1 PTGR1 PSIP1 DRAM1 RPA4 IL11 SPRY2 UBQLNL PTPN20 CDC26 HMGB3 FRG1 FJX1 SLC35A1 PRAMEF22 DET1 MRPS7 ESD AKR1B1 GADL1 BANP EAF1 CEBPB GCC2 NEDD8 RNASEH2C PDE3B KMT5A B4GALT4 RAB15 MDGA1 LYRM9 CXCL1 TMSB15B SH3PXD2B GPAT4 ZNF701 ANKRD28 GALNTL5 SLC4A4 ITGB3 HSD17B7 RPL17 MOXD1 CTSL PI3 SYNPR PTPRM IGDCC4 PROX2 PLXDC2 GEM ZNF665 RHPN2 XCL2 KRTAP27-1 SEPTIN14 CLTCL1 CPXCR1 RPS6KB1 ID2 KIAA1210 NAT1 JAML ARPP19 SLC1A5 S100Z PSG1 MAP3K5 SPATA31G1 VSTM2B TTLL7 CDK14 C1QTNF5

Column: 1479-5876-11-57.nxml--Target_Gene
Caption: We compared the list of genes down-regulated in miRNA-mimic transfected MDA-MB-23**1**  List of target genes of miR-200c, miR-205, and miR-375 identified in breast cancer cell linesANKHAP1S2CDH11CFL2CRTAPDPY19L1DENND5BEMP1FAM46CFN1FOXF2FSCN1KANK2LAMC1LHFPLOXMCFD2PAG1PDE7BPPP1R18PRKCARGL1SEC23ASPRED1TIMP2ZEB1ZEB2CALUPTPRJPTPRMDIP2CKIAA1199LDHBQKISLC7A11
Genes (35): PTPRJ ZEB1 QKI EMP1 MCFD2 CFL2 FSCN1 PRKCA DENND5B ZEB2 PTPRM SEC23A ANKH SPRED1 KANK2 FOXF2 AP1S2 CDH11 SLC7A11 TIMP2 DPY19L1 CALU CRTAP LHFPL6 FN1 LAMC1 LDHB LOX CEMIP PPP1R18 RGL1 TENT5C DIP2C PDE7B PAG1

Column: 1479-5876-11-57-S4.xlsx-Sheet1-Unnamed_1; 1479-5876-11-57-S4.xlsx-Sheet1-Unnamed_7
Caption: target gene candidates for the differentially expressed miRNA. The Affymetrix GeneChip analysis showed that 2**4**  Additional file 4: Table S4List of genes up-regulated in aggressive cell lines vs. normal and less aggressive cell lines  Click here for file
Genes (1225): PLK4 ERCC6L SLC66A1 SLC25A37 CTSC APCDD1L TMEM47 AMPD3 CDC42EP3 ISCA1 PTPRR TRAPPC13 NUDC PTPRE FKBPL PRMT2IP BAP1 PPARG ARMCX4 SACS EHD2 NEXN GEM GTF2H5 ESCO2 SLCO3A1 ATP2B1 H1-0 HIVEP3 PTK7 POSTN GPANK1 ZC3H12C MAD1L1 MAP7D3 IPO11 USP48 STK11 TMEM160 IFIT3 GOSR2 ANKRD29 ADAMTS3 MICAL1 RAMP1 CCDC107 TACC1 TMEM263 DDAH1 CALD1 BCAT1 LRCH2 MYDGF EIF5A2 CDKN2C TENT5C APOL6 RTL8C FN1 NAMPT PID1 CHIC2 PHLDB2 GOPC SLC5A3 CFHR2 UPP1 ANKH OIP5 C1S SMARCA1 HAUS2 TNFRSF1B RFK MALT1 ANXA5 DDX10 DTYMK TMEM45A PTPRG SERPINE1 C9orf40 SREK1IP1 ARB2A BMAL2 SEC22B GOLT1B LHFPL2 NUP153 IFI16 SSH1 DST ACTC1 FAM171A1 ZNF804A NPTX1 NLRC5 NAV3 DZIP1 MBNL1 RAB11FIP2 ST3GAL6 ZNF385D ZNF367 PIK3CD NMT2 PLEKHM2 STIMATE LRRC23 RNASEH2C POFUT1 THEMIS2 PCBP4 PRDM1 GLRX MILR1 PCM1 RCN3 GNA12 PAPPA ANK2 HEG1 PIN4 SPDL1 CMSS1 KCTD20 NDUFAF3 MARCHF5 AKT3 SKA3 LIFR BYSL WIPF1 CXCL2 PTGS2 CSGALNACT2 SHISA4 STC1 ERRFI1 B9D2 P3H2 PIP4P2 SUSD5 IL7R ENO1 BMPER PEX39 CD58 CPED1 HLA-A RAB8B FYN PRXL2C SPATS2L LAMC1 ALAS1 MBTPS2 MMP16 FOXF2 CFL2 ETS1 CAVIN4 UBXN8 AP1M1 SGCE ZNF445 FLT3LG TNFAIP8 POLH NEGR1 STAM IGFBP3 COL3A1 CDK6 C1R TFE3 CD99L2 FSD1L OTULIN ANKRD37 COL13A1 UBE2S DENND5A PDLIM4 PBK FOSL1 GTF2H1 PROS1 FAM161A NIBAN2 NGF RHOQ AOPEP SMU1 KLF12 TGOLN2 EFEMP2 SAMD9 KANK2 ROR1 TMEM87A DKK3 BMP2 MRPL54 DPY19L1 VIM HLX ETV1 PSMG4 GORAB MSANTD3 ROBO4 SPART CSPG4 MANF CXCL3 FNDC3B MRTO4 UBA6 SH2B3 IGF2BP3 MTMR2 SMAD7 ERAP1 MCM10 SELENOF IFIT5 PLAT TMEM126B PCDH18 IDS NSD2 DSE ST3GAL3 MED31 CHAF1A CSF1 EPG5 KPNB1 TRDMT1 ARHGAP18 GMPPB PRIM2 BIN1 EVI2A ITGB1 PSG5 MAP4K4 RHEB IKBIP CHCHD3 CCN1 PIMREG E2F8 CIP2A ZNF230 SLC39A14 CFH PPFIBP1 LRRK1 IFITM3 PMP22 OSMR ANKRD55 FRMD5 ABL2 TMEM200B TUBB3 PTPN14 HDAC9 SLIT2 ERI1 CSF2 DDX60 PDE4DIP AKAP12 RCBTB2 AFG2A GYPC IRF1 EHBP1L1 GINS4 AAK1 WDR36 MAPK12 SLC71A1 C11orf24 KIRREL1 DNAJB4 CENPI AFP DRAP1 UBR4 ANXA2 MMP2 PLSCR1 RNF25 NBEA GPR161 STAMBPL1 GNG11 BBS12 COL6A1 ARL4C SOD2 RRP36 B4GALNT1 LIX1L SHROOM1 CEP135 FST ELP5 NAT14 CALU CAMK1 LDHB PDP1 RABGAP1L CAPRIN2 CSRP2 FOXQ1 CANX PLPP1 SENP6 PSG7 GPX7 CHST2 DCTD NDUFAF2 CDCP1 DBF4B MCOLN1 STX2 CTSB MMP1 SUV39H2 EMP1 FABP5 GTSE1 RIN3 GMFB LAMA4 SIX1 PTPRJ ST6GALNAC3 DDX60L KCTD12 EVC DNAJC25 JAZF1 RRAS2 TMEM167A XRCC4 TRERF1 COL1A1 C12orf75 CDON MVP PELO MARCHF4 ACYP1 TRIOBP PKM DPH3 TGFB1 HASPIN RGS4 HABP4 NPC2 SDHAF3 APAF1 ATOH8 ADAMTSL1 ADH5 ADAMTS1 HJURP PPP2CA CEP15 RGS20 MMP14 MACF1 BDNF CYLD CORO1C HEMK1 FGFR1 KIF20A IL6ST SLC17A9 DNAJC18 ARHGAP21 CISD2 CXCL8 FSTL1 IPO5 OSCP1 SPARC NXN GLIPR2 CLIC4 CEP85L VCAN SRPX GSTO1 ACTN1 COPZ2 PAQR5 CCDC82 CMTM3 ORAI2 NOL7 FGF5 TCEAL9 ARSK GADD45GIP1 PBRM1 APLF LMO7 IL31RA RAI14 TGFBI TCIRG1 BTN2A2 PFAS CEP89 TAF13 MPDZ ASAP1 CCL26 ULBP2 NECTIN3 CAVIN2 BBS7 DLC1 WASHC4 PLSCR4 SERBP1 GSTP1 SYNM WDR1 GSDME PER3 SPOCK3 RAB32 LHFPL6 ASXL1 PSG1 VEGFC NREP MSRA DRAM1 NXPE3 MEF2C QSOX1 SPRY2 TOX2 OXTR NKX2-5 SCLT1 DOCK5 SERPINE2 RIBC2 SCN3A IL1B RECK NEK7 ZFX TNPO1 NID2 HSPA4 TIMP3 TEAD1 CBR3 KIFC3 IFIT2 GALNT2 HSD17B11 MIGA1 LACTB PSG2 HSP90B1 SIK3 ATM BCAR3 ADAMTS12 CRISPLD2 NKIRAS1 ATP8B2 AHR STARD9 JAG1 DEPDC1 CAVIN3 CDC42 ZNF280D TMEFF1 CKAP2L JADE1 POU6F1 RUFY2 RP2 NDUFA11 CD99 ACTR8 ATXN1 AK2 OLFML2A GNG12 EDIL3 GNAI1 SPTLC1 IL1RAP AXL ICAM1 DCLK2 DPF1 GPATCH11 CDK15 GPX8 GPALPP1 SCG2 SCHIP1 COL1A2 ERAP2 SKI DAB2 NR3C1 PDLIM5 MRPL50 MICOS10 TGFBR2 PLAG1 ARHGAP22 ITGA3 CEP112 SMIM3 PRKCA PIGK CHML APOBEC3G PRR5L PUM3 LYN ZNF326 DOK3 SEC13 SRM ABCC4 TRPC1 DDX49 JCAD SNAI2 DOCK1 ZDHHC3 SMAD6 STAC CCDC50 PRPF18 RASA3 RRM1 SSTR1 NNMT KLHL2 PRR16 ARHGDIA MAP7D1 APOL2 ABCA1 RNF182 LIMA1 KRABD4 SHLD1 ARHGEF28 POPDC3 ERCC6 TNFRSF12A TRIO PLEKHM3 TAF9 CORO2B PVR CDC14B DPYD FRMD6 CXCL1 RGS3 CARS1 PKIG SRGN SCG5 SGCB HYCC1 RBMS3 GBE1 KIF5B TTC28 RAP2B VCL SERPINH1 SUMO1 COL5A1 AKR1B1 OSBPL6 UROD ZBED11 GATA6 PEX14 CILK1 PLOD1 SH3BGRL3 CSTF2 ANGPT1 UBLCP1 HSPA14 EVI2B PHTF1 KATNAL1 CENPQ DDAH2 DOCK10 IGF2BP2 ZNF22 BMP2K TRPC4 IL7 CENPV PLPP4 SLC35B4 ID2 TIGD7 SH3KBP1 EDEM1 KCNQ5 EBF1 PPP1R15A FLRT2 LETM2 EDNRB ST3GAL2 SOAT1 SMIM29 PHF1 CFAP58 MGAT2 SH3RF3 FKBP1A PLAC8 MT1E LAYN TIMP2 CDC23 PALS1 STOML1 SNX9 TMED7 DNAJA1 DENND1A MICAL2 PTPRM USP12 MPP1 IGFBP1 PXDC1 RANBP3 NNT ZBTB47 CBX6 ENO2 PGF INPP1 ANK1 MSRB3 NCAPG TCEA2 MRC2 RIGI MICU3 TIPARP FUCA2 SEPTIN11 SAMHD1 ZDHHC2 PTGFR CNRIP1 SGK1 TMEM43 MYH9 WDR19 CD47 TMEFF2 C8orf58 GFPT2 DPYSL2 FKBP7 APBA3 SASS6 FADS1 TCF19 GNG2 PSMC2 HBEGF CTSL DNAJB5 COX20 NABP1 NAP1L1 NUAK1 WNT3 HTRA1 ZNF365 UBE2F EID2B STK17B CNTRL TNFAIP3 TEX10 MTMR9 RSU1 SHISAL1 ARF4 BTN2A1 CRIM1 ADAM12 MTCL1 PPP3CC UBASH3B TNFRSF19 EOGT NAV2 ANXA1 BAG2 TBC1D1 FBN1 MITF PGBD1 TWIST2 FGFR1OP2 SPC24 GLIS3 CCN2 PPP4R2 MCTP1 FADS3 ATP8B1 PCNX4 FBXO32 FER EID3 ATP2C1 QSOX2 TAF5 P3H1 CPEB2 RUNX2 CHM ICMT MAFF SHCBP1 AGPAT4 CUL4B CNIH4 FHL1 ZNF655 DUSP7 ATP8B3 LRP12 TNFRSF1A CNPY4 HSPB3 SLC35G2 LHX9 SELENOK PDLIM7 GABRE VAMP3 FKRP PTPDC1 CYP20A1 CD274 BICD1 USP9X THBS1 SARM1 DENND5B EXOSC9 PDE7B HHIP ITGB3 ASB1 SDCBP COL12A1 ERLIN1 LPXN EXOSC10 GTF2E2 KIAA1586 XAF1 HMOX1 CD63 LARP6 PSMB9 RNF24 FAM76A BRI3 PAQR8 TAP2 CCNB1 SPOCK1 AGPAT5 SEMA3A EPHA2 RETREG2 ANKRD13C ADM FAT4 TIPE1 SYDE1 EXOSC8 OSTM1 GBP1 SRSF3 STK40 RRAS PPP1R18 CCDC68 SNAP25 SMAD9 DUSP6 PTBP2 ATP10D PYGO1 BEND6 B3GLCT CGAS PSMC3IP SOCS3 AFAP1L1 CD320 AIFM2 POMP USP49 CCBE1 CLMP HRH1 MAP4 BTBD19 AHI1 TGFB1I1 CDCA2 AGPAT1 CLCN4 ABHD14A LY6K CKAP4 SLC7A1 GIT2 ECPAS SLC9A7 PDCD5 CEP72 EXTL2 B3GNT5 ETV5 SH2D5 ARL13B IRAK2 C18orf54 NUP62 CDC27 APBA2 TBXA2R SLC35B2 ADAMTS6 KIF7 OSBPL8 PTX3 IL6 ACO1 DNM3 ARHGEF10 OGFRL1 RRBP1 AKIP1 PIM1 ARMC9 TNFRSF10D AASS MYLIP ANTXR2 PDE12 AK5 CDH11 ITIH4 ANKRD28 ELP6 RALGPS2 SUGT1 SERPINB8 SSH2 AVEN C4orf46 MBD3 ZEB2 MAPRE2 UACA FGF2 FRMD4A AFAP1 MEA1 CDH6 ARHGAP6 TAF9B ATP6V1G3 TTL FTH1 PHLDA1 ANTXR1 NUCB2 ARHGAP42 POC1A CHST7 RNF8 HACD1 CHST11 WNT5B GPR176 MLLT11 FBXL13 FTL PCDH7 NDUFS4 ELK3 RAB34 GMEB1 FAM20C ENTPD4 ALS2 CNOT9 IGFBP7 SKA1 SAMD9L PKD2 GNB1 TMSB15B ZEB1 KNL1 ABI3BP SLFN12 CAV1 PRNP TK2 CCDC88A ZMYM6 CREM GULP1 RGL1 SLC36A4 SEC23A AKR1C3 TOX GALNT5 GLIPR1 MXRA7 NTMT1 CHST3 TXNDC15 FAM50A HAS2 EMP3 SCAF11 SMAD3 JRKL ARSJ NRP1 PRRX1 EOLA1 MDFIC RTP4 ENC1 MAP3K14 AP1S2 NMNAT1 HPS3 PNMA2 LGALS1 MAP3K20 MAMLD1 ERFE SDSL PICALM STK10 PTN PARVA LOX SHOX2 C11orf68 RBPJ ZSWIM6 B3GNT9 RHEBL1 PIP4K2A PPP2R3C CPA3 CDH2 RAB23 NPC1 CLDN11 MICA FANCB AOX1 LIF TCF4 FZD7 ABCG2 GLS CAMK4 KLHL21 IKZF4 STK32C FHOD3 PLCL2 TUBB6 TXNRD1 DNER SQSTM1 SLC2A3 GAR1 GADD45A MASTL TRNAU1AP E2F7 SFR1 PAG1 COTL1 CAVIN1 SEC61A1 MYO10 PDE1C ZNF621 CENPO CPA4 GCNT2 CEMIP MARCKS THAP5 TRAM2 CEP120 PPP1R12A PXK IGFBP6 TGFBR3 CWC27 CNOT7 SLC2A6 ACSL4 GOLIM4 PLEKHA2 TMEM39B VGLL3 MOXD1 PLAUR COL4A2 MAML2 SUB1 MOSPD1 PDGFC FLNA RFTN1 GEMIN4 DCBLD2 TM9SF1 GPX1 PHF19 HMGA2 TBC1D2 TIPIN ARHGAP23 ATP7A EMC3 AGPS SCML1 ITPRIP FZD8 COL4A1 GJA1 SLC16A1 WLS GPR3 ZBTB38 TFPT TGM2 SLC9A6 TFPI CALR GXYLT2 ATL3 RNASEH2B FAM107B MCFD2 PI4K2A FZD2 RRAGC MSC PARP4 PCOLCE2 TIMP1 STK17A DNAJC8 EVI5 SLC20A1 NT5E FSCN1 PLEKHO1 MCAM PLOD3 SLC7A11 SLC35G1 SPRED1 USP47 CDCA3 BDKRB1 IFI44L L3HYPDH CAV2 QKI IL15 MET FERMT2 OPTN ZCCHC17 CNTNAP1 MACROH2A1 SNRPD1 ARSB PTTG1 NMNAT2 EVA1A MYLK RBM7 YIPF5 DIAPH3 RBMS1 FMNL2 TNC MSN RAD18 SLC22A4 ATP2B4 NOL4L SYNJ2 RGMB DSEL SP100 HS3ST3B1 RAB28 ITGA5 EXT1 C11orf58 EDNRA EFHD2 PINX1 MT1M HERC4 ALPK2 CD44 SYNE1 PDE4A CDADC1 DIP2C MAGT1 FBXO5 SPRY4 EBNA1BP2 SPTBN1 FOSL2 CTTNBP2NL COLGALT1 GAS6 SHISA5 STRIP2 SUSD1 TMEM158 SMPD1 CRTAP SGTB ARIH2 MAD2L2 FNIP1 FMNL3 DDR2 PCNX1 FSD1 FBXL5 ADORA2B B2M PRAF2 EMC1 PLAU CENPN LY96 CPE NRG1 ELL2 MAP1B NQO1 METTL4 TPM2 LPAR1 CCDC80 ANXA10 LOXL2 ITPR1 TBL1X CACNA2D3 UBQLN1 RBM3 RBFOX2 P4HA2 CIBAR1 KIF1B WBP4 CFAP300 MOCS2 HAUS6 F2R

Column: 1479-5876-11-57-S5.xlsx-Sheet1-Unnamed_1; 1479-5876-11-57-S5.xlsx-Sheet1-Unnamed_7
Caption: expressed miRNA. The Affymetrix GeneChip analysis showed that 2412 genes were differentially expressed (p <0.0**5**)  Additional file 5: Table S5List of genes down-regulated in aggressive cell lines vs. normal and less aggressive cell lines  Click here for file
Genes (1045): KRT15 GRIP1 SNCG UPK1A CDC42SE1 BRI3BP TOP6BL PTPN18 KRTDAP VAMP5 CLMN PCCA SUCLG1 PLAAT2 SLC16A4 EPB41L1 AGR2 SLC39A11 DMKN EPCAM MCTP2 ABAT IP6K3 MME FAM234B TRAPPC6A FUT1 SAA4 GRHL2 RHOB BBLN BLNK MAOA MPP7 TOB1 SPINT2 THNSL2 CNNM3 AKTIP ZKSCAN1 CNNM4 GLS2 S100A12 MUC1 GPR87 ARRDC1 RIPOR3 SEMA4A ZC3H11A MMP28 ATP7B RBAK RALGAPA1 DDR1 SCNN1A SPRR3 TMEM18 ADIRF CCM2L CASZ1 GCA VPS41 SLC2A10 SYTL5 CTNND1 ACOT4 SVIP RASSF6 DYNC2LI1 CRACDL NHSL3 F11R METTL8 MARVELD3 ZNF467 JAG2 THBD SLC67A1 FRAT1 RABGGTA ADAMTS17 GLUD1 PRRG2 TRAF7 PER2 GLUD2 A2ML1 ERP27 ZNF12 FGD6 TGOLN2 ADNP CTSH PPARGC1B TIAM1 C3orf70 GAREM1 TMEM45B FRAT2 SLC39A1 ST6GAL1 CREB3L4 HSD11B2 EBPL S100P ALDH6A1 NIPSNAP1 PRODH POU2F3 NIPAL4 DHRS9 NFS1 MMEL1 METTL25B ZNF875 KLHDC4 ZNF518A TARS2 ASCL2 PTGER2 COQ9 SLC25A36 RNASE7 PKP3 TMEM182 KRT8 OSBP2 MTARC1 MYB AVPI1 HID1 CBLC NHERF1 SPATA13 ZFP36L2 EPB41L4A PDZD2 PEX11B PDXDC1 CRABP2 GRAMD4 PADI2 RAB3D FREM2 ENTPD2 COA5 DCN ADGRV1 KLHL13 RAB3IP LTAP1 PCSK6 NBEAL2 MYC FAM174B POF1B LIPH HMG20B GRB14 TMEM254 DLG3 ARHGEF5 TMEM63C SRD5A3 ANXA9 AGR3 SPATA18 BTG2 SYNE4 EIF4EBP2 RAPGEF3 ARFGEF3 NMRK1 NKAIN1 TXNDC16 ATP2A3 ZNF296 RSPH1 EMP2 CCDC57 PRDX6 SPDEF KLRG2 PLEKHG5 ICOSLG PRXL2A CNR1 KMT5B CTAGE9 FUT9 IL1RN LNX1 TMEM79 SLC46A1 RAPGEF5 ADAP1 SERPINB13 RASGEF1A ARHGAP32 MKRN1 RHBG MMRN2 CRB3 CDS1 TSPAN1 KCNK1 YY1 UPK1B HOOK1 CELSR1 ARK2C ERBB4 CERS6 RHOH MDM2 CAMSAP3 NPDC1 COP1 SH3YL1 ALDH3B2 ARHGAP8 KIF16B TMEM132A TLCD1 IRX3 POLR1D KRT17 GGT1 GGCT ZNF138 ZNF165 TRIM29 UNG ABCC5 PGCKA1 SRCAP ADCY6 SIK1 MREG SELENBP1 KRT6A CXXC5 ATP6V1B1 MCL1 MCEE IL20RB NOD2 PAK4 SHTN1 PAPLN HES2 AP1M2 STK26 SACK1F ARHGEF16 CSNK1A1 ADGRG2 SRGAP3 SLC48A1 MLPH GRTP1 PLCH1 TMC6 MAP3K9 TNS4 ANKRD46 TADA1 PTAFR HDAC11 MIMS2 REL RTKN FNBP1L ZNF692 SCARB1 LIMK2 CLDN7 FMO5 ZNF750 PLXNB1 SULT1A1 CANT1 RAB15 KCTD15 CISH SOX13 FGD4 PATJ ALOX15B RAB17 DHTKD1 CCNG2 CLK2 TMPRSS2 EPPK1 KRT6B FAM110A PPP1R14C SACK1A TYSND1 TPD52 STRBP EFHD1 MNX1 TPD52L1 IRF5 SPRR2B SOX15 SLC1A2 BLVRB SEC14L2 HPX RERG SLC7A8 SVOPL HNRNPA2B1 CBX2 WFDC2 CAPN8 SYT7 FOXA1 IGFBP2 ITGB6 EVPL VTCN1 TMEM144 CLDN3 ABHD18 ADGRG1 LAD1 MIA2 SRRM2 LRRC8B HLA-DQB1 LYPD6B CLN3 IRX1 HEATR5B GAB1 MID2 MAP7 EEF1A2 C11orf52 OTOR SUDS3 TM7SF2 FZD10 FGFR4 CASKIN2 GM2A EPN3 RAP1GAP2 PIK3IP1 KLF5 RGL3 TRPS1 GPATCH2 GREB1L PTGES PACSIN1 GGT6 GARIN5A RAET1E TJP3 YDJC SNX10 RPS6KA5 DTNB NUP210 EMG1 TP53I11 KCNJ15 SCNN1G ADSS1 NOTCH3 CMTM8 IRX4 BOLA1 DUSP1 CNOT11 TMC4 EIF2AK3 RBM11 PGAP2 C6orf132 ZNF33B TMTC2 SUOX KRT19 CAPN13 MIF4GD TMPRSS3 PPP1R3D OLAH CIDEB PEX13 BICDL2 RMI2 MBTD1 DUOX1 PIK3R3 SURF1 ABCC11 CGN GOLT1A SYT17 BPTF USP21 IGFL1 QPRT CDCA7 TTC9 C9orf152 MYORG LDLRAD4 LAMA3 VAV3 MACC1 H4C8 PITPNC1 YBX2 MANSC1 TTC22 PHKA2 SMPDL3B DSC2 KIZ KIAA0040 DSG3 SLC66A3 CAMK2N1 TRIM7 TRNP1 FAM110C GPM6B PNLIPRP3 ZDHHC23 CCL20 ST14 SEMA3F SCIN CSAD FAM222B SLC6A15 ACVR1B TLR5 TMEM150A FBXO2 MSLN MXI1 PERP FAM120AOS H3C6 H2AJ KRTCAP3 TNNI2 TTC39A S100A14 NUFIP2 TMEM125 COX19 FBXO16 TBCK PRLR FLAD1 SLC16A10 FAT2 FYB1 CACNB3 FA2H DHRS2 KLF8 SLC50A1 GPR137B XBP1 TINCR NECTIN4 LYRM9 KCNQ4 CEP170B TRIM59 C1orf115 VANGL2 BIK ANK3 SACK1H ATP2C2 H2AC25 UBQLN4 GJB3 PSD4 FAM241B GPR160 SSH3 PRUNE1 NOP53 MOB3B CCDC88C DENND11 TMEM184A HADHA TMPRSS11E CNFN PYM1 COQ8A MGAT4A DENND2D FLRT3 MRPL38 ZBTB42 TSC22D3 PNPLA3 PPP2R5A ZC3H6 DQX1 CBX4 LEMD3 KDM7A ESR1 AIF1L GSR LSR C3 GALNT6 N4BP3 COBL EPB41L5 SYNGR1 NRARP CORO2A PRR15L EPHB3 ISG20L2 ELAPOR1 PPFIA1 PTPN3 SPR CDK18 TTC6 GCH1 CORO1B IL1A TFF3 MCC ZMYM2 THEM6 ASRGL1 ZNF652 NDRG2 PRIMA1 RNF39 SULT2B1 SIDT1 LTBP3 ARSD ACOT11 SFPQ GSTO2 PGAP4 GALNT3 ISOC1 ROS1 KLC3 RNF103 ENPP5 CEACAM6 ACAD10 TSEN54 PRKCH FAM89A NDFIP2 YBX3 PER1 SPINT1 ACSL1 ZNRF2 NRIP1 TSLIG3C TACSTD2 MMAB PAIP2B ZNF766 RPS6KA6 SPRR1B INPP4B BCL2L11 GFUS MYO5B BLVRA KICS2 REEP5 CCDC6 WDR59 DBNDD1 PROM2 CMTM4 FAAH2 TESMIN SOWAHC LRRC1 GATA3 FMO4 PCP2 MB DOCK6 C1QTNF6 RECQL5 HILPDA ATOSA SFMBT2 SYBU PLEKHG6 PLCXD1 CRACR2B HES4 KCTD4 EFNA4 STON2 RHOV PPM1B LRBA PLEKHA6 TMEM63A SMARCD2 MYO6 PATZ1 ERBB3 TMEM134 PMEPA1 USP34 SNN STARD10 THRB NRK MYO1D SOX7 BICDL1 SYT8 RALGAPA2 CHMP4C RBM47 TRAF3IP3 MFAP5 SDHAF1 FBN2 TM7SF3 PHLDB3 CITED4 ELF3 BCO1 HNRNPC FANCF MYH14 ABCG1 SLC33A2 ECH1 DLK2 ZBTB6 ZBED2 KDM5B PNPLA7 LLGL2 SERPINB3 MAN1C1 TRIB3 SLC52A3 PWWP2B SULT1E1 MAP4K3 PLA2G12A SUSD6 TMTC1 PLEKHH1 RASEF TRIL ARHGAP27 LTB4R CLDN4 MTA3 CDC50B IDH2 TFF1 HOXA2 MLYCD SETDB1 GJB5 UNC5A FARP1 HELZ ABTB3 TMPRSS13 SALL1 RTN2 SHANK2 CDH1 ABCA12 CAPS RDH13 EPHA1 ZG16B PTPRZ1 SH2D3A EFNA3 FOXO6 CEBPA SLC16A14 CRISP3 PI3 LRATD2 ALDH4A1 TET3 SINHCAF PACSIN3 ASS1 TSNAX EIF4B DGKZ HADHB COMTD1 SELENOP MSL1 FAM149B1 REEP6 CYB561 PUM2 PRRG4 PTPRF AFTPH PTPN6 CROT PAK3 ATAD2B LPAR2 CADM3 SLC37A1 FAAH EFNA1 PRKCI PBX1 RAB26 CASKIN1 PLEKHF2 DAAM1 HUNK IQCE KRT5 SUSD4 ICA1 CYP2J2 KRT16 P2RX4 TSPAN15 CACNA2D2 ADIPOR1 TC2N MPZL2 MUCL1 PRKCQ FERMT1 KRT14 TRAF4 DHRS13 CD24 SCGB2A2 DEGS2 HLF SLPI TRMT2B HOOK2 HOXA5 PEX11A ABHD11 CACNA1D TP63 TSPAN13 PKP2 BATF OCLN HEATR1 RAB11FIP4 PEX1 LRPPRC PIK3C2B CATSPERB C1orf116 BRAF TPM3 MACROH2A2 NPRL3 RORC FZD3 VSIR SOX12 MIDEAS RAB38 PLCB4 GYG2 HR NECTIN1 DSC3 NRP2 IL17RB RNF10 WDR31 P2RY2 TSTD1 BCKDHA IFT27 ECM2 SAMSN1 RALGPS1 MLLT3 MINDY1 DAPP1 POU2AF3 FDXR ZFP36 CST3 BCAS1 SLC24A3 SP6 SYNGR2 ILDR1 TJP2 ANO9 ITGB4 CCND3 RAP1GAP ZNF711 MACROD2 PLD5 NDUFS2 ST6GALNAC2 PRR5 ESRP1 UCP2 TRIM22 NEO1 BCL7A DGKA CECR2 RMND5A MAPT MGMT SEMA3G DCXR ZHX2 RPRD2 FGFR3 SESN1 PDGFB ACOT6 NPNT ERMP1 PRSS8 SELENOW MCF2L LARGE2 SGPP2 GAA TLR2 GCHFR JUP MIOS MSX2 OSBPL5 ESPN BRWD1 PPTC7 ELF5 MYO5C DST LCN2 ELMO3 ANO1 SBK1 REEP1 GATD3 ULK1 ACTR3C GRK3 ZBTB41 DCAF11 SYCP2 SLC22A17 NOTCH1 ZMAT3 TKFC USP31 PAQR6 RNF144B FKBP1B BCL11A DSP MAFB RAB11FIP1 MARVELD2 TNFSF13 IGSF3 FKBP5 GRHL1 ANGEL1 SLC29A2 GID8 PRSS27 ZBTB16 LYPD3 BSPRY SYTL1 OVOL2 NINJ1 LAMC2 PRSS22 FGD3 EIF2AK1 PRR15 ADCK2 ARHGEF26 UBR5 CRIP2 RIPOR2 KLK7 SERP1 EPS8L1 CSTA KCTD3 SPTLC2 ITPK1 F12 TYMS CLMB INHBB CPAMD8 FHDC1 TGFB3 SPRR1A FXYD3 PPP1R13B C1orf210 TOP1MT UBE2Q1 IGSF9 INAVA GGPS1 TDRKH B4GALNT3 USP43 CCDC121 ARAP2 SLC5A6 H2AC8 WNT4 CDC42BPG SNX27 IFT122 C2orf15 ERG28 AP1G2 SFT2D3 CGNL1 PREX1 NAT2 ZNF219 IGSF5 CCND2 MUC20 KDF1 COL17A1 SERPINB5 GCLC SLC22A15 RNF44 ZNF630 MTUS1 SLC4A8 BCAM RAB25 EXPH5 ALS2CL CELSR2 GSE1 BNC1 PRKCZ ITPKC CARD14 PLEKHG3 DLG5 IRF6 PRKAG2 KLF13 MACROD1 CYP4B1 TFCP2L1 IL20RA FBRSL1 KLHL12 CHDH ZFP90 GPR27 INPP5D ANKEF1 NEBL TFAP2C RREB1 HSD17B8 FBP1 SULT1A2 IRX5 SMIM14 MAL2 MPZL3 ISYNA1 DNAJA4 SPSB3 COBLL1 SYK GPD1L C2orf72 ESRP2 DARS2 RAB20 SGPL1 TBC1D30 AVL9 FCSK SETD6 C14orf93 STRN GLUL OAZ3 SLC22A5 ARV1 PXYLP1 ZFAND6 PPDPF TDRD5 OVOL1 KRT18 WWOX USP25 YPEL3 ZSWIM5 CD46 RNPEP LIMA1

Column: 1479-5876-11-57-S1.docx-0-Name
Caption: described above. The primer sequences used for RT-PCR can be found in Additional file **1**  Additional file 1: Table S1List of primers used for qRT-PCR analysis  Click here for file
Genes (10): PTPRJ PRKCA LDHB CFL2 SEC23A LAMC1 PTPRM CDH11 ZEB1 TIMP2

Column: 1479-5876-11-57-S2.docx-0-Name
Caption: The 3′-UTR of CDH11, CFL**2**  Additional file 2: Table S2List of primers used to amplify 3′-UTR  Click here for file
Genes (6): SEC23A ZEB1 LDHB CDH11 CFL2 PTPRM

Column: 1479-5876-11-57-S9.xlsx-Sheet1-Supplementary_Table_8_List_of_genes_down-regulated_in_miR-375_mimic_transduced_MDA-MB-231_cells
Caption: respectively (Additional file 7: Tables S6, Additional file 8: Table S7 and Additional file **9**)  Additional file 9: Table S8List of genes down-regulated in miR-375 mimic transduced MDA-MB-231 cells  Click here for file
Genes (377): FAM50B TMEM200B SLC35B4 TENT2 MYO9A ZNF614 CSF2 POGLUT1 QKI HSPB6 YPEL3 CPED1 NDRG1 PRSS1 GEM PTPN9 RLIG1 RFXAP RFX3 FZD2 PHF5A WWC2 LRP5 PIP4P2 ZNF771 HKDC1 SENP2 VEGFA SERTAD3 SGK2 CTH PRR4 CLEC14A SPRED3 UBQLN3 IGFBP3 AAMP C20orf204 TGFB2 THAP5 SEMA7A TMEM45A HMGB3 PRAMEF22 NPC1L1 PFN4 THEMIS2 SLC16A2 SLC46A3 PPFIA4 GPRASP3 KDSR TNFSF18 CBX3 QPCTL CCL22 RAB27B HS3ST3B1 S100A4 NYNRIN RPSA2 AGPAT3 MYH9 PSG1 ANOS1 RMI2 NYAP1 ZNF616 MSANTD2 MS4A8 MTDH LYPD6B LIMS1 SLC25A36 ENPP1 PRAG1 CCR9 LMAN2 RB1CC1 DERL1 CD58 GAGE12J LPAR4 PER1 MAP3K3 NFE2L3 MATN3 MTNR1A MSRB2 DMRT3 MC5R MAT2B L1CAM POC1B AURKAIP1 SERTAD2 TNS4 HHIP ALDOC MTFP1 SKAP1 PCDHB14 PGRMC1 PLEKHG7 PEX39 ITGB8 SBK1 MRGPRD NT5E RASA4 PIGC GMEB1 SOX1 DENND2D SARDH AUH PXYLP1 THBS1 CNOT12 NNMT EIF5A2 PLEKHA3 GSN PHLDA3 KLRC4 CRACR2A CA9 MROH6 PSPH TAF7 PGM2 ZNF16 MYBL1 ZNF17 SATB1 SEC23A LMO1 FBXL2 CNOT11 SF3B5 SERINC2 CDKN2AIP UXS1 CDC23 GDF15 TBC1D5 WDR1 ZNF417 ARL6IP5 FAM20C PDGFC ZNF704 ARF5 SLCO4A1 CPLX1 SPNS2 THG1L AOC3 IGLON5 XCL1 MOXD1 KIAA1191 PRSS2 TOMM20 IMMP1L PLAC8 NUAK1 LMAN1L CA5A OPA3 ICAM3 SMAD7 LIFR TIMP3 TBC1D4 HAS2 CYP1B1 MRPS7 GPR6 KDM4B SEMA3C CXADR TIMM13 TMEM270 KRT33A ZNF502 SPTLC3 KTI12 RAB43 BCL3 TFAP2A CMKLR1 TLR7 WNT7B TCAF1 ZBTB38 ATP10D TNS3 C1QTNF5 EDN1 RNASE13 SELPLG LOXL4 CSH2 OVCH2 FKBP6 HCAR2 COL11A2 HS1BP3 DRAM1 KRT80 RBL2 RSRP1 UACA REEP3 PDE1C SLC2A3 SDCBP2 CBR3 POU3F2 SLC7A11 TMEM222 SLC14A1 ATP4B EFEMP2 KRTAP10-4 RBPJ ASB2 LOX HOXB2 CHSY1 CD22 APCDD1L ANKRD44 DUSP6 RBM48 TACR2 CLDN2 XK PSIP1 ZNF91 RASD1 PODXL PLXNA1 C4orf36 ICAM1 PEBP1 FAM3C ORMDL1 VLDLR UBE2E2 DRP2 JMJD4 MRPL52 ITGA6 AMBN SUPT20HL2 SLC67A2 ZFAND6 GRPR LACC1 OLFML2A C1QBP PPIF LBH CEMIP CIAO1 EIF2S1 OR5P3 PLXND1 MXRA7 TSC22D1 LRIG1 KLRK1 FXYD2 PUDP MMP14 SERPINE2 ZFP36L2 ZNF549 TMED6 TOB1 PGLS PRAMEF15 AREG TSPAN8 SCN5A DDX60L ZMAT1 CTU1 PCDHB8 TMTC2 PWWP2B HOXB7 BDNF EFTUD2 PLEC CYP4Z1 SNRPE GPD1 ART5 DDIT4 METTL15 FMNL1 SHOC1 TOR1AIP2 MEX3D HCN2 CYB5R2 PHLDA2 ISM1 BOD1L1 IL6 PECAM1 PAGE2 PTPRM MAL2 TSC22D2 KRTAP13-3 CHPT1 CCDC68 CHML RGS9 DIP2C AKAP4 PRADC1 ANTXR1 BHLHE41 RPRM BOLA1 DMBT1 TMEM120B NCKAP5L DENND10 KCNN4 CEP19 SUSD3 AFAP1 CLEC1A CD14 CRISPLD2 PCDHB16 OR5P2 NXNL2 DYSF MACF1 LDHB LIPF NOB1 MAP3K5 RAB32 IRGC SH3PXD2B CCDC127 L3HYPDH CST7 VIPR1 COLGALT2 SGMS2 TNFAIP2 RBM24 ATP6V0D2 OR2L2 CXCL10 MXI1 JAG1 YPEL1 ACSL3 H6PD HOXD1 CYTH4 TBC1D22A GLCCI1 MEST INHBA DBP MNMIP1
